Paper: PMC9659608
Gene lists read by software from the paper's tables and supplementary files (Rummagene). Names were converted to human gene symbols, whatever the organism studied; row order is not kept.

Column: DataSheet_1.xlsx-Sheet1-DPY30
Caption: the target module genes selected in the previous step, we obtained 551 genes ( **Supplementary Data S1**)  Click here for additional data file
Genes (546): ABCA1, ABHD13, ABHD3, ACADSB, ACSL4, ACTR10, ADA, ADAM9, AHDC1, AIG1, ALG14, AMN1, ANAPC10, ANKRD12, ANKRD49, ANKRD50, ANXA1, AP1S2, ARG1, ARID4A, ARID4B, ASB7, ASNSD1, ATAD2B, ATF1, ATP11B, ATP2A3, ATP6V1D, ATP6V1G1, ATP8B4, ATXN7L1, B3GNT2, B3GNT5, BAZ1A, BAZ2A, BBS10, BCL2A1, BEND7, BET1, BHLHE40, BIRC2, BLOC1S1, BLOC1S2, BLTP1, BLTP3B, BLZF1, BPI, BRD4, BTBD10, C1GALT1C1, C21orf91, C9orf40, C9orf72, CAD, CAMP, CAPNS2, CAPZA1, CAPZA2, CASP3, CASP5, CBX3, CCDC126, CCDC82, CCDC88A, CCPG1, CCT2, CD177, CD48, CD52, CD59, CD69, CD8B, CD93, CDKN2C, CEACAM21, CEACAM8, CENPK, CEP57, CGRRF1, CHCHD1, CHERP, CHM, CHMP5, CHSY1, CHUK, CHURC1, CIRSR, CKLF, CLEC12A, CLEC12B, CLEC2B, CLEC4A, CLEC5A, CLIP4, CLK4, CLSTN3, COG6, COMMD3, COMMD6, COMMD8, COPS2, COPS4, COX16, COX6C, COX7B, COXFA4, CPNE8, CREBBP, CRISP3, CRLS1, CSNK1G3, CTBS, CUBN, CXCR3, CXXC5, CYB5R4, D2HGDH, DCBLD1, DCUN1D5, DEFA4, DIAPH1, DLD, DMXL2, DNAJA1, DNAJC15, DNTTIP2, DOCK4, DPH3, DPM1, DPY19L3, DRAM2, DSC2, DYNLT3, ECHDC1, ECT2, EHMT2, EID1, EIF2A, EIF3E, ELANE, ELL2, ELMOD2, EPHB4, ERAP2, ERGIC2, ERH, ERN1, ESCO1, EVI2A, EXOC5, EXOC6, EXOC8, EXOSC3, FAR1, FAS, FBXO30, FGFR1OP2, FLYWCH1, FMNL1, FN1, FOLR3, FPGT, FUT7, G2E3, GABPA, GADD45A, GADD45GIP1, GCA, GCNT1, GMFB, GMFG, GOLGA2, GPN3, GPR15, GPR27, GPR65, GRB10, GSTM2, GSTM4, GSTO1, GTF2I, GTSF1, GXYLT1, GZMA, HAT1, HAUS4, HAUS6, HDAC9, HIPK2, HMGCR, HORMAD1, HP, HPGD, HS2ST1, HS3ST3B1, HSBP1, HSDL2, HSP90AA1, HSPA13, HTATIP2, HYCC2, ICAM2, IDI1, IER3IP1, IFI27L2, IFNGR1, IFRD1, IFT20, IGF2R, IGFBP7, IKZF2, IL12RB2, IL18, IL18R1, IL6ST, IMMP1L, IMPA1, IPMK, IQGAP2, IRF2BP2, ITGA1, JAK2, JARID2, JKAMP, KCNJ2, KCTD9, KIAA0319, KIAA1586, KIN, KLHL9, KLRB1, KRT23, KRT73, LACTB2, LCN2, LETM2, LGALS1, LGALS2, LIG4, LILRA4, LIN7A, LMBRD1, LONRF1, LPAR1, LPAR6, LPCAT2, LRRC8B, LRRN1, LSM1, LSS, LTF, LTN1, LXN, LY75, LYPLAL1, MAP2K4, MAP2K6, MAPK6, MARCO, MASTL, MDH1, MDM2, MED21, MED7, MEF2C, MGAT5, MGST3, MIER1, MINK1, MINPP1, MITD1, MLXIP, MMP8, MORC3, MPO, MPZL2, MRPL1, MRPL21, MRPL42, MRPL47, MRPL50, MRPL51, MRPS21, MRPS28, MS4A6A, MSH2, MT-ND6, MTHFD2, MTX2, MYADM, MYL6, NAB1, NBN, NCOR2, NCR3, NDUFA1, NDUFA6, NDUFB1, NDUFB2, NDUFS5, NFIL3, NFXL1, NIPAL2, NIPSNAP3A, NME1, NQO2, NRG1, NUDCD1, NXT2, OLFM4, ORC4, ORM1, OSGIN2, OSM, OXR1, P4HA1, PARD6B, PARP15, PCMTD1, PDCD10, PEX2, PFDN5, PFKP, PHF5A, PHF6, PHTF1, PI3, PLA2G4A, PLCL1, PLEKHA3, PMAIP1, PNPLA8, POLI, POLR2A, POLR2K, PPM1L, PPP1R3D, PPP2R3C, PPP2R5A, PPP4R2, PRDM5, PRDX1, PROK2, PRPF8, PRRG4, PSMA3, PSMA4, PSMD10, PTAFR, PTGS2, PTPRO, PTRH2, PUS7L, PYROXD1, RAB11FIP1, RAB18, RAB28, RAB8B, RAD51C, RALBP1, RAP2A, RAP2C, RASA4, RB1CC1, RBM7, RBX1, RCN2, RDX, REEP3, REXO2, RFK, RGMB, RGS18, RHOT1, RLF, RLIG1, RMI1, RNASE2, RNASE3, RNASET2, RNF138, RNF141, RNF146, RNPEP, RP2, RPAP3, RPL11, RPL22, RPL41, RPL9, RPS15A, RPS24, RPS27L, RPS29, RRM2B, RSL24D1, RWDD3, SAMD8, SAMD9, SAMSN1, SAP30, SAT1, SCFD2, SCLT1, SCML4, SCRN1, SEC11C, SEC14L1, SEMA3C, SERPINB9, SF3A1, SIGLEC10, SIPA1L1, SKI, SKIL, SLC12A7, SLC22A16, SLC25A40, SLC31A2, SLC35A1, SLC35B3, SLC36A1, SLC36A4, SLC39A8, SLFN12, SLPI, SND1, SNX13, SNX16, SOCS4, SOCS5, SOD1, SOS2, SPAST, SPICE1, SPOPL, SS18L2, SSBP3, ST8SIA4, STAG2, STK3, STK38L, STX11, STXBP3, SUCLA2, SUZ12, TAF13, TAF7, TAX1BP1, TBC1D15, TBC1D23, TBK1, TCEAL1, TCEAL8, TDG, TDP2, TFEC, TGFA, THAP1, THBD, TIAM2, TIGD1, TIMM8B, TIPIN, TLN1, TLR1, TLR4, TLR8, TM6SF1, TMCO1, TMEM63A, TMOD2, TMTC1, TMTC3, TMX1, TMX3, TNFSF8, TOPORS, TPP1, TPR, TRAPPC6B, TRERF1, TRIB1, TRIM23, TSNAX, TSPAN2, TTC33, TULP4, TWF1, TXNDC17, TXNDC9, UBA3, UBE2D1, UBE2W, UBL5, UFM1, UQCR11, UQCRB, UQCRQ, VAMP8, VBP1, VCPIP1, VEGFA, VNN1, VNN2, VPS54, VRK1, VRK2, VSTM1, WDR5B, WEE1, XRCC4, YAF2, YPEL5, ZBED5, ZBTB16, ZBTB34, ZBTB6, ZDHHC17, ZDHHC20, ZEB1, ZFAND1, ZFAND6, ZFYVE16, ZMIZ1, ZNF200, ZNF22, ZNF226, ZNF230, ZNF254, ZNF266, ZNF267, ZNF273, ZNF277, ZNF302, ZNF350, ZNF354A, ZNF440, ZNF468, ZNF600, ZNF654, ZNF701, ZNF844, ZNF93, ZNHIT3, ZXDA
